Paper: PMC8053866
Gene lists read by software from the paper's tables and supplementary files (Rummagene). Names were converted to human gene symbols, whatever the organism studied; row order is not kept.

Column: crt-2020-397.nxml--Target_genes
Caption: were as previously described [18]. The primers for different complement receptors were presented in **Table 1**  Primer information for the detection of complement receptorsCR1CR2ITGB2ITGAMITGAXC3AR1C5AR1
Genes (7): C3AR1, C5AR1, CR1, CR2, ITGAM, ITGAX, ITGB2
